Source: Rummagene, which extracts columns of genes from supplementary tables. Genes are given as human symbols even where the study used another organism, and not in the table's order.

Genes (1752): DLX3, METTL25, CCNO, UTY, FAM167B, SLC38A11, NLGN1, TMEM52, TWIST2, TTC24, CASR, PRKD3, NEXMIF, AIFM2, HECW1, COL9A2, RRAGD, FAM177B, RBM11, BAIAP2L1, ADM2, PLCB1, DEF6, HS6ST3, PNMA3, HASPIN, LETM1, LOC102723407, H2BC5, CDK5R2, RPS8, ALDH18A1, CEP55, UQCRQ, TWSG1, CHD2, ACTL10, TRAM1L1, H3C8, PPP1R14D, TRAPPC10, ICAM3, DOHH, EME1, CDC42BPG, AKR1C1, FRMD5, HS3ST5, RTF1, JPH3, PPP1R12C, RGS10, RUBCNL, PIP5KL1, PPP4R3B, PLA2R1, ZNF80, PFKFB4, CENPF, PRR7, KIAA1549L, RANGAP1, SNX5, HABP2, PITPNC1, ASCL1, CLEC5A, BBS5, ACAD8, MANF, TM4SF4, CPOX, ACBD6, PDCD2L, CCDC154, CHRNA3, TAOK1, TENM4, SLC19A2, GSTCD, HOXC9, TMT1B, SKIDA1, MTAP, DHX58, EFHD2, ZNF626, BORCS5, SPIB, OVOL1, SLC38A2, DCBLD2, COPS7B, FOXG1, ATXN7L2, MICALL2, KREMEN1, IBSP, GSC, TAF13, H1-6, WDR86, FMC1-LUC7L2, TYW5, TRABD2B, SLX9, FGF5, DRAP1, SDSL, SLC29A4, GJB6, RBBP8NL, NDUFC1, DNAAF5, PTHLH, ERAL1, PHOSPHO2, ADORA1, SALL4, MAPRE2, AQP5, BICDL1, TRMT6, DERL3, UBXN4, ARL16, TMEM45B, HLA-DQB2, CRACR2B, D2HGDH, LCN10, STT3B, RRP1B, UQCC1, PWWP3B, SPTB, HTR2A, ANP32E, ONECUT3, FEZF1, UGT1A10, LRR1, PDE10A, MSR1, HMGA1, EPS8L1, SART1, LRRC56, FCF1, ZIC2, H2AC6, TSTD1, HOXB9, BANK1, MYL12B, CTSD, ACAD10, TREX2, IRAK2, KHDC4, HSD11B1L, VRK2, FTL, TAS1R3, EYA2, QPCTL, LNP1, SERPINB6, MED21, PROC, OR2I1, TSPAN11, SPIRE2, C8orf44-SGK3, SLC9A2, PHLDA2, NR2C2, HOXB13, ELOVL5, HMGB3, RCN3, PLA2G10, KNL1, PCSK6, SLC45A1, HLA-DOB, DBN1, TCEANC2, ARHGEF5, KCNK13, NF2, GDNF, EGFLAM, PKD2, CDHR1, KCNN4, BCL2L11, POU4F1, SH3BP1, CLDN1, HHIPL1, SNURF, CNGA1, HCN4, DRC8, PRKAA2, TMA7, USP30, DBNL, NABP1, GPR137, TMPRSS11E, CSF2RB, ITGA4, EPHB1, RALB, RWDD2B, CORO1A, WNT4, RTN4, PITX2, MGMT, MLLT6, HLA-DRA, GPR156, UCK2, TMEM260, RAVER2, LINGO1, CERS4, FOXB1, RTN4IP1, MBLAC2, CALML5, ZNF730, TPBGL, AURKA, BLK, ANO7, RPL41, FAXC, CD163L1, AQP3, RNF13, NOP10, NEIL3, ZFHX4, S100A6, SF3B4, HLA-DQB1, TRAIP, LSP1, GARIN5B, APOD, MLH1, EPOP, CLDN6, ARFIP2, B3GALT5, CIMAP2, AKR1B10, HOMER2, OMA1, AUNIP, ERC2, PLEKHN1, PAX5, ANO1, NT5C1B, SIX2, PA2G4, TFEB, SUSD3, EXOC1, ANKRD18A, CAPN5, LCTL, UGT1A5, SP9, NEDD8-MDP1, ADGRF3, TMEM26, UCK1, FREM1, RIOK1, BARX1, VAC14, CBY3, PRR22, BOC, FERMT3, STEAP1, LIMK1, ZNF575, DKC1, GPR160, CENPS-CORT, ATP5F1D, TYMS, FKTN, LCN2, HOXA13, PAWR, MFSD6L, NQO2, ATP23, GCSAM, GLYCTK, B3GNT6, COA1, SV2C, ACOT1, CHD1L, TNFRSF18, PLEKHG6, CCDC170, PKHD1, ONECUT2, PPP1R3G, MYO18A, APOBEC3G, LYPD3, CILP2, ZFR2, CLDND1, PNRC2, RFLNA, PLXNB1, SLITRK5, CALML3, DOCK3, PLIN5, CEMIP, CSPG5, UBE2L6, HSPA1B, CACFD1, LUC7L2, ORC5, HS3ST1, SPDYE3, BNC1, ATP6V0A4, SRGAP2, CLDN9, ALDH8A1, SLC17A9, ATP6V1E2, ATP1B1, ATP5IF1, H2BC9, KCNIP3, ZNF560, C10orf71, ARHGAP40, HNRNPA3, TSLIG1, MBLAC1, GATA4, TLX2, TOMM70, DCAF4L1, THOC2, IRF5, PCSK2, COL6A1, KRT10, NRK, TFAP2B, MRPL46, MEDAG, STXBP5, MNDA, HID1, PIK3AP1, DIRAS3, SLC28A3, POU2F3, PSMC3, CHRNA9, ZNF676, TMED2, RPL13, EDN2, SRRM2, ADGRF1, TLN1, MNT, MRPS24, TRMT13, UGT1A6, B4GALNT4, DDX27, PLAAT4, DDIT4L, TCFL5, CPNE7, THAP9, LAMTOR2, TTLL2, CDH20, TMEM79, FN1, CDCA8, PTPN23, TCHH, CAB39, ALPK2, SALL3, ZC3H12D, LHFPL5, MEF2A, FOXRED1, RPL36, VWDE, ATP6V1F, STMN3, C1orf35, UNC5CL, OXNAD1, CALM2, IL31RA, STK32A, TBC1D13, SHCBP1, SAP30BP, ABCB8, CXCL14, EXOC7, STEAP1B, SNAI3, DDX50, TCAF1, MDK, HDDC3, SNAPIN, APH1A, TSPAN3, SERBP1, WBP2NL, C22orf39, FANCL, AQP6, TYW1, ZC2HC1A, UGT1A9, COMTD1, NMNAT1, TAF15, ZNF692, DRD5, KIAA1586, CDK3, SLC9A4, POU3F1, RNF183, JAKMIP3, STIP1, SOX30, BRD9, CD37, KIF13B, ALPP, ATAD5, ANKRD26, DPEP1, SLC4A1AP, PADI1, PCP2, PGAM2, OVGP1, ARHGEF37, TBC1D10A, POLE, RPS18, IMPA1, PROSER3, TUBG1, IFI6, ARSA, URGCP-MRPS24, MYO7A, KIF12, UBE2Z, APOBEC2, GAPDH, SCRN2, TUBAL3, TRIM17, SLC1A3, RPS6, DHRS11, NIP7, CHCHD7, PSCA, NTSR1, KCNJ11, SMARCA4, ACYP2, CHD4, SERPINA5, DACT2, HNF1A, LPP, CYB5R5, CCR5, VPS9D1, PUS7L, POSTN, KIFC2, MROH1, NUDC, MYEOV, MEX3A, KIF18B, RASSF4, CNGB1, CCT6A, ANO5, CAPN12, SCN8A, SLC35G2, B4GALT1, ATPSCKMT, RBKS, SLC25A42, GABRR2, TTC3, CAMK4, TUBB3, THAP6, KIAA0319, F7, ISL2, LY6D, SPTBN2, SPDEF, UGT1A8, ITGAX, PLEK, SAMD1, ENDOG, DHODH, KCTD5, TRIM31, C1orf56, LYPD8, DHX57, ANKS6, SPAG5, C15orf62, CHAC2, PLA2G6, SUN1, SLC5A5, SH2D3A, HAGHL, RNF32, GNB1, BECN2, UNC50, LRRC66, CFAP53, PDXP, FBLIM1, TRIM16, NIPAL2, ZWILCH, KPNB1, PRB2, SUZ12, E2F4, ACE, HECTD4, PRMT2, RHPN1, ZNF107, MUC16, TMEM215, CDCA3, FXYD6, POLR2H, ITGB3BP, TMEM65, SRSF12, TBX18, GPR84, NSD2, CTSL, UGT1A1, DCTD, SMG7, CLDN18, ZNF552, ETS1, ZNF511, DIO3, SP6, KIF21B, PERM1, TMEM50B, TMEM132D, DNAJA4, LSAMP, ARHGAP11B, CCR8, NUDT13, LEF1, SIT1, CUL5, SLC36A1, LRRC55, ABCC3, CA10, SNRPD3, LCT, SPRR1B, KLHDC2, GTF2A2, HNRNPA2B1, HAUS7, PSMD8, YPEL2, CYTH1, ABCC5, MEOX1, ZNF512, SH3RF2, TSHR, TNFRSF11A, GLI1, COL9A3, DAAM1, CNN3, VAV1, VAMP8, SIRPB2, CD79B, KCND2, ACHE, TMUB2, SLC9A7, HLA-B, PTPRO, GPR15, ANKS4B, MAP1LC3C, GNB1L, SLCO5A1, KIAA0319L, FGB, TRIM62, ATP2C2, OTUD6B, CD5, CLDN14, ASPHD2, BCL2L14, RAB39B, OXSM, METTL2A, PLCD4, FZD9, RAB22A, ABCD2, SNX13, METTL23, ABHD12, RNPC3, P2RY6, RELT, UGT1A3, PLPP5, CCND1, TMEM53, ARL14, DCP1B, KLLN, ESCO1, CASP9, NRM, PPP2R2C, TANGO2, PSMD1, FIP1L1, GPR141, SDHAF3, LRP5, PAEP, CRELD1, BEX3, DNAAF10, SRSF1, NFATC2IP, WDR83, BLVRA, PRADC1, SLC39A3, FAHD2A, C1QA, CCDC88A, CKAP2L, KATNAL2, TMEM41B, TNFSF11, IGSF9, ARHGAP33, DALRD3, ALAD, MYRIP, MAT2A, LRRC27, CHGB, MRPL19, GNS, DCLRE1A, NFXL1, OAS1, RTN4RL2, IQSEC2, ZNF25, PHYHIP, C3orf18, NAGS, MEAK7, PHF8, NR0B2, APCDD1L, HOXD10, BCL3, ZNF16, SPEG, MRPL38, ZNF280B, COL13A1, CIMIP1, RPLP2, TIMELESS, PTGES, TMEM178B, POP1, CD28, FAAP24, PODXL2, EMP3, AGAP6, CARD14, LTV1, TMEM102, OSGEPL1, GLS, C5orf46, FIGNL2, PTPN3, CNNM1, YPEL3, UGT1A4, RASAL1, ARX, CTU2, C2CD4A, RSU1, CLBA1, ENDOV, IK, TNFSF9, TCHP, RBX1, SLC44A4, UBE4B, DMPK, TMEM184A, MSH3, INAFM2, PML, FBLL1, PLEKHG5, RPLP1, HLA-DPB1, RAB42, CLDN10, CABYR, PSMD13, CCDC102B, CDA, PDSS2, GCLC, SNRNP27, RNF225, NALF2, LMX1B, CCR6, HOXD9, GRIN1, SPRED3, GSDMD, RIBC1, EFCAB5, PTPRH, NDC1, SH3BGRL3, AOC2, MED10, GPR88, MED27, CELSR3, MXRA8, CFAP90, ANAPC13, UBQLN4, FGG, CDK8, KRT18, CD3G, SERPINB2, AP5Z1, PADI2, MRPL4, FASTKD4, ZNF296, PODN, RAP1GAP, EN1, SLC35B2, PES1, POLR3F, UCN2, PTDSS2, PLEKHB1, NCOR2, DYNLRB1, ENAM, HS3ST3A1, MYH14, VWCE, FAM234A, FDPS, CD44, BCAN, GPC6, SATB2, PFN1, MCIDAS, DUS1L, SGSM1, AMZ1, TMEM169, FAM219A, SGPL1, IGSF22, NAV3, COL25A1, OR2H2, SGO1, C9orf78, TRO, IVL, HSPA9, PISD, SDR42E1, C1GALT1C1L, EXOC2, RAB19, ALCAM, GNAI2, ITIH5, FCRL5, KCNG3, C1orf52, OCIAD2, ODR4, FAM161A, RPS19BP1, HYI, ADAMTS16, GRHL3, QPRT, CBY2, MNX1, CDX2, CHST5, TRIM27, THY1, MYADM, SP8, POU2AF3, SLC24A2, STYK1, SETD7, FGL1, ZG16B, SLC5A2, HOXA1, DNAJC9, MRGPRD, ARHGEF16, HAVCR1, PLK3, DNAJA1, TMEM80, MRM1, MAPK8IP3, DAPP1, INPP5J, WDR27, SOHLH2, MYH10, CCL3L3, RAB38, TBC1D5, PRKAR1A, HLA-DRB5, LRWD1, YAE1, FBXW5, LRRC1, OTUB2, PTBP3, CLSTN1, NANOS1, CENPL, CDK5R1, BSN, THPO, PLPPR2, GPR37, MSLN, SDK1, KIAA0825, AKR1B15, PAX7, RNF214, HOXA10, SLC17A1, MEX3B, CDCA2, SH3BGR, ITPKA, DRGX, TFAP2D, SIRAL2, MRAP, SMAP2, KREMEN2, HOXC10, RRM2, COL10A1, PSMD11, LACC1, HLA-DOA, TMPO, CSF3R, SPON2, S100P, HCN1, C19orf73, JSRP1, ODAPH, ISOC1, MINAR1, SACK1A, ERMN, TPM1, TAF4B, KCNJ14, DMRT3, RPL28, CPLANE1, SEZ6L2, RNMT, BHMT2, CADM3, TLDC2, ZNF326, MYO3A, EHMT1, HSD11B1, AMN, UBE2QL1, POLR3D, GATAD1, MSL3B, SNRNP25, ABTB3, IFNE, MYO19, CDH3, S1PR3, PDE11A, IL36G, PTPRZ1, OCEL1, KRTAP4-1, GAREM2, SAMD11, CNTLN, CCDC124, EPGN, MSN, YIPF6, EPHA6, ST8SIA2, RNF186, KCNA7, SFTA2, CIROZ, SLC49A3, FBXO41, CBX2, ADGRB1, ABCB9, PLAA, EIF3J, STAT1, ZNF365, MAP7D2, LONP1, CRTC1, PRR5-ARHGAP8, RPL8, TENM1, COL6A3, SDC2, CCDC120, BPIFB2, OR10AD1, FHIP2A, SYNJ2BP-COX16, GMPR2, SNAPC5, FNBP1L, NKIRAS1, CD52, RDH12, PSAT1, RNASEK, PROM2, HRNR, HNMT, HCK, RPL26, WDR11, C1QL4, ZNF773, CTSE, MAMLD1, RHOF, LAIR2, NEIL1, CEP89, SOX14, CCL3, ANGEL1, CLMN, DLX4, EBF4, NRGN, CASD1, TRIML2, FBXL22, ZBTB8B, OR13J1, ENTPD3, SMG1, UNC13C, EGLN3, B2M, LMF1, FOXE1, SCGB3A2, ZNF233, FUT9, HOXD3, CLASP1, CHDH, ZNF517, ANKRD13B, OGFOD2, FAM171A2, ZNF90, NXPH4, AGT, PEX10, PDIA6, TBC1D22A, SH2B2, RASGRF2, TRABD, HOXA9, FAM149B1, MAGIX, CHEK1, SPATS2, INO80B, C1orf210, SOX11, NIF3L1, CPLX1, LPCAT2, MEA1, FUT6, GPR78, DTNBP1, MS4A1, ANKRD34B, PM20D2, SAPCD2, FBXO21, LRRC31, BEAN1, CLTCL1, GPSM3, PRAME, DNAJA3, MED29, PDIA3, COL6A2, PRND, ARF3, SLC67A1, TRMT61A, MUC22, AGMAT, SDF2L1, ZGRF1, SOX1, NBPF15, GCC2, NME4, SYP, LIMD2, SMARCAL1, DEPDC7, SNRPD2, BPNT2, SRCIN1, TMPRSS13, ISG15, EPHB4, GJB1, UBAC1, ZNF285, SMKR1, GGCX, SNX30, MUC3A, AP3D1, LRRC59, TMEM201, PLPP4, ERCC6L, TMEM200C, SEPTIN6, CCN4, KLHL5, RPS27, SLC35D4, SLC11A2, DCAF4, GPR25, MCEE, TMEM54, IL32, CORT, NUB1, ULBP2, CEP131, SUV39H1, FCRL4, HDAC7, TBCB, RNFT2, TCF3, DNASE1, P4HA3, HSCB, B3GNT4, KRT7, GALNT14, MAPK8IP2, WAC, NFATC4, MMP24OS, DCAF12L2, SYVN1, LY6E, NDRG3, KLK10, TES, PFAS, HOXD11, PRPF40B, B4GALT4, S100A11, PSIP1, ADAP1, CDKN2D, FOXO6, SEC13, ELOVL6, CHMP4B, LRRC15, KLHDC7B, TMEM74, EPHX3, RPL19, CCDC32, PQBP1, HENMT1, COL28A1, PXDNL, PROB1, BBX, MTNR1A, UGT8, SMPD3, ZNF695, KRT19, GOLT1B, GREM1, IRX6, TMEM213, RIOX2, HMGN2, PITHD1, POLR2J, RSPH9, HNRNPM, MGAT4B, DIRAS1, AMOT, LTK, SCN4A, UNC5B, GCNT3, GIPC3, RAB11FIP3, RPL5, GALNT10, BRIP1, SIX3, RMND5B, ARFGEF1, BLCAP, PUM1, EDF1, SLC12A9, GPRIN1, DPP7, NOP56, COX6B2, TIMM8B, DOCK8, RPS4X, TCF12, SLC26A11, SALL1, H4C16, MBOAT7, FGFR1OP2, RAB26, CEACAM4, MALRD1, SERPING1, SIRPG, KIF26B, CACNA1E, SLC45A3, ZFTA, CD200, HNF4A, HPDL, CLEC11A, HDGF, CCDC169-SOHLH2, MRPL58, PGF, ITGB3, LGALS8, S100A14, EGF, DRICH1, GSKIP, TOR2A, ACE2, CDCA5, POU6F2, TBXT, EMC4, TLR10, F10, HSP90B1, F5, H1-3, SCG2, ARHGEF4, SNX9, NLGN4Y, LRRC45, NCMAP, SAT1, MYOF, MARK3, ATP10B, SWI5, CHAF1A, CGB7, TAF12, NUDT14, GABBR2, METTL15, MCM8, HJURP, HS6ST2, FBXO43, SDF4, MPZL1, C8A, VKORC1, OLIG1, MFAP1, RHBDL2, CNR2, EEF2K, DDX39B, WNT16, UNC13D, CCDC136, KRT80, ARIH1, NETO1, SYT2, HMOX1, AHCYL2, TICRR, SEPTIN1, CHST4, CYFIP2, BDH1, SMIM24, CIART, VSIG1, S100A10, CHAF1B, TOMM40, TMPRSS3, SBF2, STK4, ZNF883, LRRC41, CREB3L1, IGF2BP3, EN2, EPHB3, FUT2, SBK3, HSPA4L, TOP2A, CREB3L3, KBTBD12, NOP14, UGT1A7, NHLRC1, NUCB1, GSDMB, SUPT16H, FOXI3, BRCA2, OPRK1, HTRA2, RPL11, GOLT1A, DACT3, HOXC4, NOLC1, ARMCX2, ZNF696, EMP2, IL36RN, FOXD1, NCAPG, HOXC6, UBE4A, ANKRD46, TFCP2L1, SLC25A45, EARS2, HES2, STK38L, TPD52L2, KCNK1, MUC2, AADAT, SHLD1, DPH2, SYNDIG1, RMI2, HTR1D, CBLN4, INCA1, SBSN, ZIC1, RIMS2, YDJC, NBPF19, MLST8, VTCN1, VGF, CCDC51, FLYWCH2, FOCAD, FLNC, TMEM248, TMEM267, HOXC8, LY6G5B, C19orf33, HNRNPAB, UBB, TMEM253, CCDC148, ADAMTSL5, BEND3, RCOR3, SCRN1, TMUB1, ERVMER34-1, MYT1, ASCL5, SPATA33, PLA2G4B, INHBE, LPIN3, KIF14, ONECUT1, NDUFS5, NKAIN4, EIF1AD, NOTCH3, POP5, BCAS1, C16orf89, SPTLC3, TXNDC12, NKX3-2, ACTG1, CENPI, COL1A2, CHEK2, BRCA1, SLC6A12, RPS11, SCLY, TCN2, TMEM132E, TFE3, TMEM239, EPCAM, ATF4, RNF208, GLB1L3, NRAP, PSMG3, TEPSIN, ZYG11A, SLC6A16, ITPRID1, TTC39C, RAB13, PANX2, SLC5A6, PLAUR, SLC7A11, WDR55, STRN3, TMEM158, NOXO1, KDM4D, ZER1, CCDC191, FANCI, H3C6, YIPF5, DRAM1, SIGLEC15, PTGS1, HOXC11, MRPL15, KCNC2, ARCN1, HOXD1, ZNF511-PRAP1, STEAP2, MOCOS, POU3F2, UBASH3A, ELOVL4, SMTNL1, ANKRD34A, CALCA, UCN3, VASP, PRELID3A, H1-2, PCID2, VAX2, SACK1B, TMIGD3, TASL, SLC15A3, CARD11, JAKMIP1, PDX1, NOP58, ALX1, LRRC46, SYT12, FOXM1, RNF7, RNF223, CDC25A, MLLT11, CEP295, THBS2, PCGF1, CARNS1, SPACA4, SLC52A3, PANK1, SHISA9, ARF1, ACTR2, PIPOX, FOXA3, ARVCF, HOXC12, GJB4, GRIN2D, MAP3K6, INCENP, JMJD7-PLA2G4B, PCBP4, SSH3, CHRNA5, MDN1, UTP25, RAB11FIP4, ASXL3, ACTL9, AGO2, ARHGEF18, PRPF31, IDNK, SLC38A7, VSIG2, WIPI1, LY6K, KRT6A, ENTR1, ZNF345, LRRTM3, CHI3L1, HM13, UGT2B15, ANKS1B, GTSE1, HOXD4, P3H1, MIIP, NID1, CLCN5, HLA-C, TREM2, MKRN1, FZD2, TPX2, CCDC97, MRPS18B, LGI2, NAALADL2, TTLL4, HOXB8, MKRN3, C2orf92, FPGT, OARD1, FUT7, WNT10A, IL12RB1, ACADS, LRRC42, CEACAM1, FAM133A, SREK1IP1, NOL7, RAD52, TFAP2A, PPP4C, FASTKD1, TMEM171, ZFP42, NEMP2, NPFFR1, PPP1R3D, TPO, LEMD2, OIT3, PRSS21, PHPT1, SRRM3, CRYBG2, PTMA, DLK2, SRP72, PRKAR2A, PHF21A, ZNF648, HSF4, SLC4A3, NMNAT2, GJB2, FGFR3, ASPH, CWF19L2, COX10, CAMK1D, CAMK2N2, NRTN, CXCR3, BAAT, CYP4F11, MXD1, TLE3, CALHM6, SET, BLM, SLC15A1, EFCAB14, SNRPN, TAF1, RNF150, STK32C, SYT16, AMDHD2, PPM1H, COL23A1, RIN1, CELF4, VSIG10L, TUFT1, ARFRP1, RUFY4, TIMM13, KISS1R, PFKP, CHRNB2, EPN3, CARD16, SLC35E2B, ALDH1L2, TMEM63B, NEFH, MUC6, KCNF1, TNS2, ACTRT3, PKP2, HPS5, LIN7C, MTG1, MYCN, GBX1, KLHL32, ZFYVE27, SLC50A1, MSS51, RHBDF1, FOXH1, ALDH16A1, GP1BA, NCSTN, AOC1, TLL1, GLB1L, PLEKHH1, CPZ, HDHD5, MRNIP, HSP90AB1, CARMIL1, MAGED1, GREB1, RCE1, FAM151A, SARM1, HTATSF1, CNDP2, CDK10, NKX2-3, H3C4, GLUD2, PHKA1, CLGN, EIF3I, HROB, NEDD8, PGRMC2, METTL1, UCN, PRDM13, ZNF181, RIMKLB, XRCC2, ZNF93, CYSRT1, CEP85, RITA1, KHDC1, LEP, COA8, CBX5, NEUROD1, H1-4, DBI, FAT2, ITGA11, TNFSF18, FZD3, TMEM63C, SLC35E4, SAMTOR, PCSK1, PRSS22, ESYT1, PRSS12, BCAM, SMC1A, ZNF341, SLC25A46, TBCD, FLNA, B3GAT1, HTR2B, RGL3, VASH1, CYGB, ADAM21, INSM1, LHX1, CMTR1, SS18L1, EXO1
Column: cd-23-1212_supplementary_table_s5_suppst5.xlsx-specific_methylated_genes-Unnamed_1

Genes (418): ADGRB1, AKR1C2, PCDHB5, AKR1C3, KIF5C, DZIP1, EPHA4, FERMT1, DKK3, REEP2, B3GNT3, LHX2, SUSD5, KCNG1, TLR4, PRX, VSIG1, SHC3, FHL2, MTSS1, BICC1, PDZD4, MAP3K15, SRPX, DNAJB5, CPA6, PXYLP1, H3C8, CACNA1B, MAP3K7CL, NRN1, NATD1, HS3ST3B1, PODXL, LIN28B, SLC35D2, CYP1B1, DLX1, IGF2BP1, TXNRD3, DAPP1, GNAO1, S1PR1, CD82, PASD1, CD274, CPVL, DLC1, LY6K, AREG, PLAGL1, CACHD1, EFEMP1, TFAP2C, LAD1, ANXA6, OXTR, SEMA5A, HOXA7, MAGEA1, APBB1, FHIP1A, IFTAP, ADAM8, EDN1, PDE9A, SPARC, KLHL29, TMC8, TOX2, PAK3, GABBR2, BTNL9, DGCR6, PCSK6, TRIM58, JAM3, ELAVL2, ELOVL2, FMR1NB, ASB9, HOXB2, NPFFR2, CNRIP1, KIAA1549L, KCTD15, THBS1, SH2D5, CX3CL1, ZBED2, ANKRD1, VAT1L, RHOXF2, TTC7B, UBE2E1, MACC1, LIPH, LAYN, TRO, PLAC8, TUBB6, BMP6, ACOXL, RUNX3, FGF1, OGDHL, ROBO3, TUBB2B, IRS2, APLP1, EML4, CCND2, NIBAN1, TDRD12, H2BC1, COL8A1, M1AP, WNT5B, CHSY3, RSAD2, MAGEA8, PDGFB, B4GALNT1, ABHD8, MYH16, PPP2R2C, ANKRD18A, USP2, CXCL3, PALD1, IL18, SERPINE1, IL6R, LHFPL4, MALL, MFAP2, SLC10A4, MAGEH1, DNAJC15, SYNE3, SPTLC3, MT1F, SSX5, S100A6, FLNC, CDC50B, FGD1, CA2, SLC35G1, CD55, BEX2, FBXO43, INHBA, SH3RF3, SERPINB5, DBN1, TNS4, FOXR2, BMAL2, SEMA7A, ITGA4, AXL, TUBA1A, ZNF280B, FAXDC2, UCHL1, CLMP, RFLNB, PNMA3, NID1, NRG2, CHRM3, CCL20, OVOL2, HOXB3, TDRD9, ERFE, SHOX2, PKN3, RHOXF2B, FAM171A1, MST1R, TLR2, ELOVL4, PGGHG, TMEM139, NALF2, GJC1, STARD8, KDM5D, G0S2, JAZF1, HS3ST1, MAGEA4, RBM24, EVA1A, FMNL3, KCNV1, CYP1A1, SPEG, ZBED3, NUDT19, NCAM2, VIM, LGR4, BNC1, TPK1, C1orf115, KIF1A, EDNRA, IL7R, RIMKLB, TMEM170B, TMPRSS11E, SLC6A20, HOXD13, NAAA, LGI2, STAT5A, LAMA3, FOXG1, CSF3, CGREF1, PKIA, PRAME, CALHM2, WNT7A, MARVELD2, GRIK2, SPINT2, PTGS2, EVL, NRGN, FBXO6, MAPT, C8orf88, BEND4, SHANK2, CAPG, ANKH, MAL2, EREG, NEFL, PEX7, NDRG2, FGF9, LMX1B, BEX3, PREX1, RRAD, FAM184A, HOPX, SIRPA, F3, COL27A1, DNER, ERVMER34-1, ESYT3, EPCAM, THSD1, SDR16C5, GALNT9, MPP2, HOXB7, NCK2, ADAM11, NTSR1, PDLIM2, SMO, WASF3, SIMC1, LCP1, SLITRK6, MARK1, STEAP1B, FCHO1, SGPP2, FGF5, LIX1L, CALN1, CCDC8, NOXA1, NUDT11, DHRS2, KDF1, LRP3, LGALSL, ZFPM1, CDH1, CCDC40, BNC2, FGFR1, SNAI2, GAREM2, TENT5C, S100A4, LURAP1L, ELFN1, EFR3B, KCNH3, HS3ST3A1, LAMC2, WNK4, TMSB4Y, TUBB4A, NEURL1, RAB3B, IL6, EML1, ASRGL1, TMCC3, DTNBP1, MACROH2A2, CORO1A, JAG1, NLRP3, GRAMD1B, LPAR3, MT1E, ACADSB, ST6GALNAC5, DPY19L2, KIF26A, FAM171A2, DNAH2, SECTM1, LAMC3, CORO2B, WT1, RFTN1, NMNAT2, VEPH1, NRK, ZNF132, SACS, SPRR1B, TRHDE, PDLIM3, SLC25A35, ANTXR1, LCK, HPSE, FRMD4A, ADD2, PTCHD1, CXCL8, SEMA3A, PNMA8A, CLDN9, TYRP1, GOLT1A, PCDH7, HRK, PRUNE2, MMP14, ARMCX1, SEMA6B, LAPTM5, SLC22A23, KCNC4, BEX4, ARHGAP22, NUDT7, MOCS1, FLT4, CHST10, TMEM150C, ENPP1, LDLRAD3, TSPAN2, ERG, ASPNAT, ADAMTS6, ADAM23, GLDC, ATP10A, TBX2, RAC2, ABCA12, ASPHD1, ADGRF1, RIMS4, ANXA3, MITF, TMEM200A, SLC46A3, SUN3, TRIM7, SPRR2D, FAAP24, MSRA, SLC6A8, RAVER2, PLBD1, CHRDL1, CACNA1A, GALNT3, SFRP1, SALL3, STC2, CSF2, PCOLCE, SLC4A8, MYH10, IL13RA2, PXDN, H4C14, GJB5, NR1H4, ARHGEF9, ALDH1L1, RPS6KA2, EPPK1, ARHGAP33, TRPV2, PLXNA2, SLC52A3, DPYSL5
Column: cd-23-1212_supplementary_table_s7_suppst7.xlsx-H358_EML4_OE_DEGs-List_of_DEGs_of_EML4-overexpressing_vs_control_H358_cells

Genes (196): SPP1, BST1, IQGAP2, P2RY6, SYT16, FZD8, ARL14EPL, XAF1, TLE2, ID2, GBP2, CYTH4, LAMA3, SP5, ACSS2, SPOCK2, ECM1, HBEGF, SLC2A13, BIRC3, BBC3, PLEKHA4, FBXO2, KIF26A, IL1A, CIITA, ZDHHC11, KCNN1, ZCCHC3, MAB21L4, RORC, MX1, MIA2, GRIP2, SEMA5B, SERPINE1, OPN1SW, ADRA1D, SULT1A1, ARTN, MX2, ASS1, FRY, COL17A1, ICAM1, MAP1LC3A, DLX2, COL15A1, FAM171A2, CACNA1G, IFIT5, LAPTM5, ALDH2, GAL3ST1, ZNF296, N4BP3, KRT16, SLC36A1, TNFRSF9, SNTB1, RAMP1, LAMC2, CALB2, TNFSF10, HYOU1, CTSL, ADAMTS9, TLCD2, SLIT3, SULT2B1, DKK1, FREM2, GINS3, ARHGEF40, EML4, RAD54L2, C11orf86, TGM2, COL18A1, YPEL2, PDE3A, CPEB2, KLF2, SLC19A1, TDRD9, SCN1B, BANF1, LCN2, IFI6, TAPT1, CRYBG2, BHLHA15, CAPN5, PARP9, KNDC1, NIBAN1, PDZK1IP1, TREM1, KATNAL2, IFI27, DPYSL5, KCNJ6, SULF2, IGFBPL1, C3, ATP6V1C2, MFNG, MAPK8IP2, CFAP54, ISOC1, GCNT3, STAT5A, OLFML3, CP, DDX3Y, REC8, ZNHIT6, RBPJ, ARRDC4, MEGF6, SLC2A6, MET, WNK4, DUSP2, CITED4, COL7A1, HPCAL4, WWTR1, FN1, LCK, TRPV3, AZGP1, CSF2, EFNA3, BCAS1, CXCL1, SLC25A42, DPP4, ADSS1, XDH, TGFBR3, CX3CL1, IFI44L, ELAPOR1, MTX1, DAB1, COL6A1, IL32, MAT2A, LAMB3, NTN1, NBL1, VGF, DYSF, MTSS1, IRF7, MCTP1, PCBP3, HAPLN3, RND1, ITGAV, TNIP1, CSF3, OPRL1, SMOX, CXCL8, WFDC2, PLK5, SLC7A11, SLC47A1, ANXA10, JAG1, GK, CCND3, PYGO2, BARX1, E2F2, MEFV, EPSTI1, DNMT3B, TCF7, ICAM2, ZNF594, RNF122, SLC22A31, CHST10, SUSD2, ANK1, PPP2R1B, IL1B, UNC13A, APLP1, ANXA6, RHOQ, RAET1L, FRAS1
Column: cd-23-1212_supplementary_table_s7_suppst7.xlsx-H358_EML4_KD_DEGs-List_of_DEGs_of_EML4-knockdown_vs_control_H358_cells

Genes (435): CD53, PAG1, SLC7A2, OBI1, PBXIP1, NBPF20, FGF18, NRARP, OLFML2B, ACVR1C, BMPER, RTN2, STX12, TEPSIN, RUNX2, RGN, ZNF790, PRSS27, CDH5, NDRG1, SYCP2, TOMM20, MAPK13, CCND3, EPB41L1, KDM3A, PKNOX2, BMP6, IGFBPL1, PCDHB2, IKZF4, SIDT1, UQCC5, MAP6, ZNF66, SLC16A13, ARHGDIB, C1QTNF6, FBXW10, ADAM12, LCT, CEMIP, PYGM, COL16A1, WWTR1, ESPNL, MAMDC4, ITGB8, FAM24B, EGR4, ARHGAP44, RTN4RL2, IGFL4, SLC2A4, ZSWIM4, TENT5B, FARP2, BTN3A3, RIMS3, DPYSL3, NSMF, MSANTD1, SLC22A1, TC2N, GPR161, HYKK, LOC102724594, MON1A, PLD5, PTPRN2, TNFRSF9, MAP2, ANKRD44, ISOC1, PCSK7, MIA2, CGN, CNRIP1, SPDYA, PPP2R1B, ADGRB1, RHOB, ANKRD1, EHBP1L1, ELMOD1, TINCR, PAOX, EPSTI1, CYP2W1, BANF1, CD274, H3-3A, PARP10, GLI3, OOEP, E2F2, MFSD12, PNPLA7, SULT2B1, PAQR7, OPN1SW, TMEM108, IGFBP3, SEMA3G, KCNK5, DYSF, ITGB4, DRD1, ANK2, DRD4, LGI4, PRICKLE4, BCL2L14, TRPM4, NPIPB11, ECHDC2, EFNA3, MAGEA3, MET, CGB5, HMCN1, ALPK3, NBPF10, NOS1, CCDC159, TNC, PSTPIP2, GABBR1, PYGO2, ATP9A, SOCS7, TNFRSF1B, KLF17, RAB36, ELAPOR1, IFFO1, RHPN1, LRRC4B, HHIP, MAP2K4, LIPG, C14orf132, GPSM1, CHFR, DDX3Y, KHNYN, SPEG, KRT6A, POLR3G, FLACC1, GALNT10, CUZD1, SLC10A1, ZNF117, AMH, COL13A1, COLQ, DDN, ENG, ERCC5, PRUNE2, DDTL, C11orf86, LRRN4, COL6A2, MT1F, C1D, ARL14, MPC1, TSPAN12, IQCN, LRRC39, DEDD, ADAMTS10, NPBWR1, SUSD1, LYPD6, JAKMIP1, PCSK4, FERMT3, APC2, SLC4A3, GOPC, ATG16L2, HDAC9, CCDC136, NECAB2, CDH4, CARHSP1, MEI1, CDK18, PDIA4, SYT1, SSH2, RINL, SBK1, NDUFAF4, SMIM10L2A, DEPTOR, CCRL2, PLEKHA4, WSB1, KCTD18, CLVS1, LMNTD2, MEGF11, B3GNT9, CACNG8, CADM2, OSCAR, NPTX1, JAG1, PTPN1, VAV3, CIT, AP3S2, MYLK2, OLFM1, ZNF83, ETNK2, GGT5, DHRS9, SCUBE2, SLC2A3, GSE1, NR3C2, CENPH, GLB1L, ROBO3, GCAT, CRYBB3, MGAM, RGL3, SRPRA, GRB10, TRIM31, ZC3H6, STAT4, CDKL1, RNASEL, CCDC192, NLRP1, DRP2, SLC16A1, FUT1, NIPSNAP3B, CCDC191, KCNMB4, FFAR4, PCBP3, ELFN1, IGIP, OSBPL6, EPHX3, CBY1, RFK, NTN1, KLHL35, ADRB1, SLC45A4, RAB11FIP4, TMEM44, WAS, GRIN3B, PLAT, CIRBP, MBTPS1, MXD3, NRBF2, NPR1, SLITRK5, LEPR, WDR1, MEX3D, MSRB3, RBPJ, NECTIN3, MFAP4, SUSD4, C6orf141, HMBOX1, IFI44, ARRDC3, RAB7A, HYCC2, EFNB3, GPR137C, TMEM65, PODXL, GCNA, PPFIA4, CHRNA10, FSTL4, NPIPB3, ZNF577, FCHSD1, PDZD7, TAPT1, UCN2, BET1, ACOT11, PAQR6, IGFN1, JAZF1, EML4, MAOB, RASIP1, PIP4K2A, RRAD, KCNJ2, RCOR2, GAS2L1, HSF4, DDIT4, ACP7, ADM2, PHF7, SV2A, EPHB3, BTNL9, SYNGR3, SLC22A31, MXRA8, TMEM171, ALK, FAT4, TCP11L2, REM2, TNNT1, CDH11, H1-10, ARPC3, SYT12, MCRS1, ZNF44, MEGF6, CYP27C1, PLCD1, LTB4R, KCNJ6, KHDRBS2, GSDMC, SLC6A17, ZCCHC3, STMN3, MRAP, ZFP3, FZD9, MCL1, NEK3, SLC34A3, GBA1, NUDT8, RHCG, BOD1, PTPRB, SUSD2, PAK3, RPS6KL1, C1QTNF12, ZSWIM5, SEL1L, EPPK1, P4HA3, GTF2IRD2, TLR2, CCDC17, NPL, CECR2, NOG, SHOX2, ZNF337, SAMD5, ARL4D, C6orf132, LRRC3, SPDYE6, C10orf90, TUBA8, DNMT3B, MYO3B, RASL11A, TMEM86A, LRIG1, ZNF169, SLC44A3, FGFBP1, DCST1, TMEM52, KIAA2012, FBXL12, SLC26A7, GRAMD2B, LRRC8E, SCNN1D, LZTFL1, PGCKA1, RAD54L2, BRME1, L1CAM, ZNF224, ZMPSTE24, ZCCHC2, CLDN1, TMEM198, ADAMTS13, ZNF514, IL24, TMEM255A, SEMA6D, UNC119B, NPIPB5, ZNF382, SYT7, DEPDC7, FBLN7, SLC36A1, FBXL16, CALU, PRX, HMGA2, PNLDC1, SLC18A2, PLAG1, EDIL3, GREM1, BAIAP3, SKA2, CHGB, GUCY1A1, ENTREP2, RAPSN, MAGI2, SORCS2, ITPRID2
Column: cd-23-1212_supplementary_table_s7_suppst7.xlsx-A549_EML4_KD_DEGs-List_of_DEGs_of_EML4-knockdown_vs_control_A549_cells

Genes (13): EML4, DUSP5, GCAT, MIA2, C11orf86, STK40, SYT12, ELAPOR1, SULF2, RGS9, TXNDC16, TNFRSF9, SULT2B1
Column: cd-23-1212_supplementary_table_s7_suppst7.xlsx-Overlapped_DEGs-Common_DEGs_from_the_RNA-seq_in_EML4-modified_and_control_A549_and_H358_cells

Genes (9): OSBPL6, EID2, EML4, FOSL1, ANKRD1, LIN28B, JAZF1, RRAD, LAT2
Column: cd-23-1212_supplementary_table_s7_suppst7.xlsx-Overlapped_DEGs-Unnamed_1

Genes (24): MPV17L2, SEMA6B, SERPINE1, TUBB2B, APLP1, NFIX, SLC25A35, ITPR2, ABCA3, ARHGEF40, ADSS1, CERCAM, TBC1D1, EFR3B, VIM, ADA, MRC2, DPYSL5, ANXA6, SLC2A13, MPP2, NIBAN1, EML4, CTSF
Column: cd-23-1212_supplementary_table_s7_suppst7.xlsx-Overlapped_DEGs-Unnamed_2

Genes (97): IL10RB, GFY, GOT2, RPS12, ATP5F1B, SYNCRIP, YBX3, PPIB, H4C1, RAB10, CALR, PPFIA4, RPS4X, MYH14, PTBP1, GAPDH, DNA2, RBM39, TUFM, PRNP, HSPE1, ATP5MF, RPS7, CFL1, CDADC1, MS4A14, HNRNPA3, HNRNPL, FAM220A, DHX9, TDRD6, GDF9, CANX, PKM, MRPL12, RPN1, ALDH1A1, ARPC1A, HSPA5, PRDX3, LONRF1, RAB1A, VDAC1, EML4, HNRNPA2B1, MYT1L, AZIN2, HSPA9, PDIA6, CAT, SFPQ, H2BC5, RPS24, ACTG1, ECHS1, SLC3A2, NPM1, ANXA2, EIF4A3, PDIA3, KRT18, ALDH2, SHMT2, VDAC2, SDHA, HNRNPR, RPL14, ACTBL2, HNRNPM, VCP, YBX1, PHB1, RPL8, MDH2, RAB21, SNRPB, ETFA, HMGA1, HSPD1, CPS1, ATP5F1A, GSTP1, DMXL2, HNRNPA1, ALDOA, LRRC59, RPL18, SLC25A22, BLTP3A, HNRNPU, HNRNPK, G6PD, PLP2, MYCL, PHB2, RAN, HSP90B1
Column: cd-23-1212_supplementary_table_s8_suppst8.xlsx-Proteins-Gene_names

Paper: PMC11528209 (part 5 of 5)
